Source: Rummagene, which extracts columns of genes from supplementary tables. Genes are given as human symbols even where the study used another organism, and not in the table's order.

Genes (8): FNDC1, FRMD4A, MUC4, NCOR2, PCLO, RTTN, THSD7A, ZFHX3
Column: main.nxml--GENE
Caption: and EOCRC requires further analysis. Summarized results are listed in Table 3, Table 4, **Table 5**  Shared Mutation in SNU-1826 and TGCA-GDC DatasetMUC4FNDC1THSD7APCLOFRMD4ANCOR2ZFHX3RTTN

Paper: PMC6600802
